Paper: PMC5821537
Gene lists read by software from the paper's tables and supplementary files (Rummagene). Names were converted to human gene symbols, whatever the organism studied; row order is not kept.

Column: v1.xml-Table_1-Gene
Genes (19): APC, ARID1A, ATM, BRAF, CARD11, CDH1, CREBBP, FBXW7, KIT, KRAS, MLH1, NF1, PIK3CA, PTCH1, PTEN, RB1, SMAD4, TP53, TRRAP

Column: v1.xml-Table_2-Gene
Genes (42): ADAP2, AMPH, ARHGAP31, ATM, ATR, BCORL1, BRCA2, COL16A1, CTNND1, DEPDC5, DMTF1, DNAJC2, EFS, EPHA3, FBXW7, FUS, GRPR, HIPK2, INPP5F, KIT, LAMB2, MAP3K3, MCPH1, MED12L, MSH2, MUC13, MYCBP2, NF1, PGR, PHLPP1, PIK3C2G, PTCH1, PTEN, RAD9B, RASGRP3, ROBO1, SIGLEC10, SIPA1L1, TAX1BP1, TLE1, TONSL, TOPORS

Column: v1.xml-Table_3-Gene
Genes (17): ATM, ATR, BRCA2, CTNND1, FBXW7, INPP5F, KIT, MAP3K3, MCPH1, MSH2, MYCBP2, NF1, PHLPP1, PTCH1, PTEN, RASGRP3, SIGLEC10

Column: v1.xml-Table_4-Gene
Genes (9): APC, CTNNB1, EPCAM, MLH1, MSH2, MSH6, MUTYH, PMS2, PTCH1

Column: v1.xml-Table_5-Gene
Genes (11): ATR, BRCA2, DEPDC5, INPP5F, MYCBP2, PHLPP1, POLE, PTCH1, SIPA1L1, TAX1BP1, TOPORS
